Gene lists read by software from the paper's tables and supplementary files (Rummagene). Names were converted to human gene symbols, whatever the organism studied; row order is not kept.

Genes (13): APPL1, BLK, CEL, GCK, HNF1A, HNF1B, HNF4A, INS, KCNJ11, KLF11, NEUROD1, PAX4, PDX1
Column: pgpm-14-327.nxml--Subtype
Caption: MODY have recently been reviewed, and the implications of the diagnosis are listed in **Table 3**  Implications of Accurate Molecular Diagnosis on Common and Rare Types of MODYHNF1AHNF4AGCKHNF1BABCC8KCNJ11INSNEUROD1IPF1CELBLKPAX4KLF11APPL1

Genes (14): ABCC8, APPL1, BLK, CEL, GCK, HNF1A, HNF1B, HNF4A, INS, KCNJ11, KLF11, NEUROD1, PAX4, PDX1
Column: pgpm-14-327.nxml--Gene_Involved

Paper: PMC7981142
